Paper: PMC9553210 (part 6 of 6)
Source: Rummagene, which extracts columns of genes from supplementary tables. Genes are given as human symbols even where the study used another organism, and not in the table's order.

Column: elife-76781-supp3.xlsx-seg2_seg1-DE_gene_list_epicardial_segment_2_common_progenitor_segment_1
Caption: 5A. GO term analysis identified signaling pathways potentially involved in myocardial versus proepicardial divergence (**Supplementary file 3**)  Gene ontology (GO) term analysis of differentially expressed genes between common progenitor segment (1) and proepicardial segment (2) or myocardial segment (3).Related to Figure 5
Genes (1298): EHD2, IGF2R, RRAGC, FBXL20, SEC31A, ELF2, GALNT10, ZNF83, DDAH1, NCOA1, RCBTB2, C5orf24, ST7, PPP3CB, FEM1B, FAM114A1, FHIP2A, BDP1, FYN, PTEN, ADCY6, ARPC1B, DEGS1, DYRK4, MSRB3, TRIM8, PALS1, FAM168B, APPBP2, ARL4D, KANSL1, TERF2IP, DIXDC1, PARD6B, IGFBP4, SBDS, WSB2, BTG2, MRAS, UACA, CCNYL1, ZNF704, ZBTB35, NFIA, PPP1R18, C19orf12, BACH1, MAP9, TSPAN13, DAAM1, RICTOR, ELL2, RRBP1, RHOC, VOPP1, HACD3, AHDC1, SH3D19, TNNI3, GATM, STX12, NPDC1, CCN4, MOB1B, BIVM, CHML, ITGB1, HCN4, ANXA3, MIER3, CAMK2N1, ATP2B4, BAMBI, THY1, CERS2, CEP170, TMEM47, MLXIP, RARA, FBXO11, ARL8A, FYTTD1, SPEG, RCOR3, IQGAP1, FXYD5, CYB5R3, CBX4, NUMA1, SPIN4, RYR2, DPP7, TXNIP, BTBD6, CMTM3, MAN2A1, ARL8B, FOXN3, SORBS2, ITGA1, PTGFRN, CUL7, MACF1, RND3, SLC8A1, S100A6, PRKAR1A, SND1, ZBTB43, ETS2, ERC1, BMP1, CLPP, TRIM44, PON2, AGAP1, TTC14, DCAF6, GPC1, HEBP1, RNH1, RBMS3, WDR13, STK39, OSBPL1A, PLXNA2, ACTR10, ANXA1, UBE2J1, KLHDC8B, CRIM1, ARHGAP32, CCND2, SPATA20, BST1, PCDH18, UBE2G2, SDC2, DSEL, CLIC4, LITAF, TNS3, DPY19L3, RERE, PLEKHG3, CERS6, RHOBTB1, FNBP1L, CAMSAP2, MAPKBP1, EVA1B, SARAF, SLK, BDH2, ITGB5, AFF1, OPTN, COPB1, GRIK1, IER2, ABI1, PIAS1, AEBP2, EFEMP2, MLLT6, MAVS, PHLDB2, PDLIM5, TMED4, PHF20L1, OSBPL10, BCL9L, MAP3K20, LRFN1, TAX1BP1, PTPRK, HMBOX1, FILIP1L, FAM13B, PRRC1, PRKD3, EXTL3, DDX56, IBTK, SERINC1, MAP1LC3A, CRK, ATAD1, SRPRB, EZR, RIN2, WASHC4, POFUT2, MYH9, FBLN2, DNPEP, VPS4B, HK1, LIMS1, ZBTB7A, SEMA5A, TMEM98, SLC39A13, HERC4, MARVELD1, MED25, ZNF292, UBE4A, SLC12A2, ZC3H7A, ZCCHC24, NRBP2, SPCS3, SPATS2L, GNAQ, CCNL1, HEXIM1, KCNMA1, TMEM132A, GABBR1, ZNF621, GPRC5C, MGST3, ZDBF2, CDC50A, NENF, SNX24, ATP2C1, BSDC1, TBL2, SLC41A3, RETREG2, CPLANE1, SEC63, ZNF326, TECRL, RAP1A, SCARB2, MN1, MDFIC, GAB1, FAT3, LRP10, ARHGEF40, FBRS, RSPRY1, AGGF1, RAB31, UNC5B, TMEM39A, ZSCAN18, NPHP3, UBR4, ATG2B, POLK, DST, LRRC41, EPS8, RRAGA, AAMDC, PCMTD2, CDH2, ECE1, WWTR1, EMP3, MYL12A, TCEAL7, IGFBP3, ZNF84, NECAB1, UGP2, WBP1L, NRP2, FAM107B, PMEPA1, ADAM12, NIPSNAP2, RNF40, NFE2L1, NAB1, MYL9, ARL6IP5, ETNK1, APP, SLC39A14, DAZAP2, ARHGAP1, SLC7A7, ZNF277, ARHGEF10, FMNL2, KLF3, DKK3, MARCKS, LGI2, APBB2, MICAL2, PTPRD, FNDC3A, SORT1, TM2D2, CHD9, ERLEC1, CD164, ZNF281, CACNB3, GOLIM4, ATG14, ANKRD50, RBFOX2, PTPRF, STAM2, SREK1, COPA, PDLIM2, PPP1R12C, BMPR2, REXO2, LMNA, MECP2, TMEM165, TTC3, JMJD1C, SRPX, PNMA1, EIF2AK4, CALD1, KCTD20, PPM1K, KRT18, CMYA5, AGAP3, KLF13, IGF1R, PIAS2, STT3B, SAT1, CRIP2, ROCK2, TMEM242, LSAMP, SEPTIN10, PCBP4, FIS1, LEPROT, KANK4, AP1G2, SNX9, TIMP2, CYSTM1, SENP7, SOX4, CCDC80, BNIP2, CTTNBP2NL, NID1, RSF1, FHL3, PAWR, GCC2, KCNA5, FBN1, CLINT1, ACSL4, IGFBP2, PLOD2, DUSP3, ACAP2, STXBP1, CNN3, PLA2G12A, CUX1, SOS2, ZKSCAN1, CAPN1, RELA, TMX4, SCG5, DNM1, TASOR2, TSEN34, PLXNB1, MATN2, TOGARAM1, PRKAB1, EDEM3, CDON, AKAP13, LYRM2, CSDC2, SAR1A, GJA1, IFITM2, MYRF, TCEAL9, PPP1R12A, CREB3L1, USP16, ARPC5, ATP13A3, EXT1, NES, ANXA2, TNC, RPS6KB1, GPSM1, PRSS35, TMEM214, MBD2, UBQLN2, GLT8D1, ITGB1BP1, PACS1, FBLIM1, SH2D3C, USP34, AFF4, CHKA, AKAP9, ZNF91, MTDH, MAGEH1, DAPK1, MMP2, ZNF275, TMEM43, EFNB1, COL18A1, ACBD3, LTV1, APC, RHBDF1, MAP4K5, SOCS4, CYFIP2, YIPF4, CDKN1C, MAP4K3, LEPR, SLC26A2, CAVIN1, GFUS, GNB4, STAT3, ARSJ, PDCD6, KIF21A, TLE5, TASOR, SYNPO, AXL, DOCK7, STK40, ELOVL1, CNOT12, OAT, LTBP4, ZNF580, ZBED4, CFLAR, SSBP4, SRSF8, EPS15, RDH10, TUSC1, RCN1, FAM20B, RNASET2, ACTN2, GOLGA4, ATP1B2, KIFAP3, TCF12, TMBIM1, ENC1, FSTL1, ABLIM1, TAGLN2, ZNF146, CSRP1, PRSS23, DSP, ZBTB1, VPS13B, GABARAPL1, ARHGAP21, CENPB, FBXO21, CAPN2, RPL7L1, DIPK2A, COL1A1, SREBF2, SHB, SPTLC2, INPPL1, GNB2, MIMS2, PHLDB1, GOLGA2, LRP2, TMEM184B, MTHFD1L, BEX3, RBMS2, UBE2W, PALLD, CPNE2, ORAI2, LAMB2, APLP1, B2M, UBE2E2, ZDHHC20, BEX2, RRAS, KDELR2, COL4A6, TIMM17A, HSPB7, ATP11B, COL16A1, MXRA8, CTNNA1, NUDT9, LRATD2, TCF7L2, ZNF117, DNAJC15, SPIN1, SNU13, CEP95, FNDC3B, UROS, ELP2, PPP1R12B, CAMSAP1, GAPVD1, SCYL2, EFNA5, WASF3, RTL8C, PFDN1, FHL1, YPEL3, SMARCD3, ANKRD12, FNIP1, MAGI1, NR3C1, TRPS1, NPTN, MBOAT2, ABCC5, PLXNA1, RUFY3, KCTD3, CGNL1, LRRC58, CYP20A1, VAMP2, ABCD4, FAHD1, ATXN2, CDC42EP3, ANKRD52, HSPB1, SPRY2, FNBP1, FKBP7, ZNF512, RBPMS, LAMC2, TOM1L2, TMED3, PHF21A, RGS5, MAPRE2, GUCY1A2, GOLGA3, EML4, NIPSNAP3A, SLC9D1, PAK4, DDR1, SKI, VEGFB, VCL, ZNF148, CES2, NCDN, CACNA1H, CD99L2, OSBPL9, BEX1, SYNE1, SETX, MGA, BRD3, OBSL1, ZFC3H1, BCAR1, HAND2, EVI5, PLCB4, COBLL1, ZBTB4, TCAF1, ASAP1, ZBED11, MBTD1, SACS, ALDH1A2, GCA, ST3GAL1, ASAP2, RHPN2, DENND2B, SNAP23, TSC22D2, TMED5, FZD8, MKRN2, SLC30A7, LAMP2, IRF2BP2, XIAP, S100A16, GPC3, DNAAF9, UBXN7, TPBG, VEZT, LOC728392, LHFPL6, VPS8, PHLDA1, GBF1, SEC14L1, CCN1, CSAD, LDOC1, CNN1, VPS13C, ZFAND3, CALCOCO1, RCSD1, SMTNL2, PTPN11, ZHX1, ZNF641, TAB2, RAB14, AGPAT3, SLC2A1, USP47, NIBAN2, TRNP1, FBXO38, RBM20, HIF3A, NCOA4, GOLM2, NDN, SEMA6A, FBXW11, BNC1, FKBP10, PNKD, SEC61A1, KAZN, SEZ6L2, GUK1, YIF1A, COL5A1, NFATC4, ZFX, TAGLN, NHSL1, ACTN1, FILIP1, DGKD, MAP3K2, SEPTIN7, CD200, NOTCH3, CTDSP2, LIMA1, MOB1A, DNAJC6, LAMC1, CFL2, RNF216, DCUN1D4, ANXA4, NFIC, TBX5, PARG, CD46, SUPT20H, CAV2, PDXK, PNRC1, NDFIP2, ZNF428, ARL1, COMMD6, IRF2BPL, TMEM176A, TACC2, XAF1, CMPK1, RAB2A, SPECC1, ASH1L, H2AJ, ZNF532, CDK13, WSB1, NHSL3, SH3BP4, BNIP3L, PLEC, NFE2L2, RGS3, CLTB, MEF2A, MGAT4B, HCFC1R1, USP3, ZNF579, AKT3, GUCD1, SLC25A4, SIN3B, USP42, SSPN, TNNT1, LIMS2, FBXL5, SKIL, RSRP1, BOD1L1, PRKAR1B, SULF1, C14orf132, RNF8, PIK3R2, CLIP3, PPIB, PXDC1, OXR1, CAST, BAD, PRKAG1, ASXL3, KIF1C, RABGAP1, MON2, NCKAP5L, PODXL, COL3A1, NKTR, RIPOR1, ARMCX3, TNFRSF1A, CCDC8, B3GNT5, FRS2, LPP, RAI14, GIPC1, NFAT5, SEMA3A, STX3, ZNF853, NFKB1, TMED10, MYO1D, NNT, CSNK1G3, LRRN4, SH3PXD2B, SMARCA1, PEA15, H6PD, TGFB1I1, FAM91A1, MDM4, PPIC, SORBS3, CIRBP, DOK4, GNB5, NEXN, PRDM2, FAM8A1, DMKN, RBM22, NR2F2, SPINT2, RC3H1, TM9SF1, DCTN6, PHC3, PLXND1, RFTN1, NOVA1, GNA11, STT3A, TBX18, GALNT2, BAG3, ZFP36L1, RPS17, CRYAB, GTF2H1, CCDC50, PRDX6, LZTR1, TOB2, GPX7, GPX8, RACK1, DSC3, PAM, NEO1, LAMA5, ELAC2, DICER1, PLAC9, ZNF529, SOX6, TIGD1, IFITM3, PARVA, HDAC7, MAP4, CARNS1, FBXL3, TMED7, HEXA, DCAF8, ARF4, ASAH1, ITGA3, VPS26B, PDLIM3, NCOR2, TOR1AIP2, EEA1, FZD1, KTN1, HERPUD2, LONP2, COL4A5, TNFRSF19, PALM, ARID4B, ZDHHC17, MYO1C, MARCHF5, COL5A2, ZNF706, NCK2, SGCB, RING1, LRRC32, TSPYL5, GYG1, DENND5A, CPXM1, KLHL24, DAB2IP, DAP, TP53INP2, ANTXR1, CD47, PFKP, SLC39A10, SPTBN1, UBXN4, DYNC1LI2, TM2D3, TXNDC17, AFDN, PRAF2, TTYH3, PLEKHA1, ARHGEF12, NOTCH2, SULF2, ATOSA, EFR3A, MYLIP, PSD3, SH3GLB2, ARMCX6, MAPK9, BAG5, XPO4, LATS2, SURF6, PIGS, GSDME, DNAJC10, IGFBP5, S100A10, SPPL3, MAGED2, LRP1, NYNRIN, PHC2, NIN, WWC2, ANKRD10, MYO9B, TGFBR1, TCEAL8, SNX27, SCRN1, LMO4, HNRNPDL, MFAP2, MYL12B, PTP4A3, NFIB, NXPH2, ZNF197, CIC, PAPPA, RHOT1, SIKE1, CHURC1, TIMP1, UBE2H, PPP4R2, C1orf198, CDC16, EFCAB14, CSPP1, DSTYK, MBNL2, USP13, SEC23A, PELO, GSN, MAP3K1, RGL1, RAB5C, SLC39A6, CCND1, YME1L1, CREB5, CDC73, IL11RA, GALNT7, DOCK4, GLS, TP53RK, PDPR, TJP1, TUBB3, SECISBP2L, SLC4A2, HERPUD1, ALDH18A1, CDK19, TBC1D9, KLHL9, PYCR1, PKN2, DNAJB2, SMOC2, DNAJC1, SMYD2, TRAF5, ID4, PAK2, KDSR, MFAP4, EMC10, PDGFRB, PHTF2, PWWP2A, RABGGTB, CERCAM, JOSD1, TFE3, NISCH, FREM2, CCNL2, BTBD1, SEC16A, PACS2, FGD6, RAB15, MLLT1, RAB11FIP1, NUAK1, HADHB, SIRT2, SEL1L, SPOP, TCTN1, TBL1XR1, ZYX, DCAF10, FAT1, NCCRP1, PPFIBP1, BTBD7, PEAK1, FAT4, RAB21, GPR161, MYCN, TEAD3, ALG2, KLF6, FAM177A1, SLC48A1, POGK, KIRREL1, RAB11FIP2, PIK3R1, RHOQ, AGRN, PREPL, RLIM, FRAS1, PHLDA3, CREBZF, SMC5, BCL11A, TNRC18, ARHGAP23, ADAM33, ZBTB10, SBSPON, CHSY1, IRAK1, ASPH, TNFRSF12A, INF2, YIPF5, COL4A1, IL6ST, PRICKLE1, PLXNB2, TET2, ACTR1B, TRIP12, GAS6, FN1, ZMYND8, TTC17, CELF2, XRN1, CST3, ZMAT3, BRWD1, NCK1, GALNT11, SMARCC2, ZFTA, SEMA3C, MTMR6, XPNPEP1, EIF4G3, ACTA2, KLHL20, RAB32, ADAM9, SCARF2, KDM2A, C6orf89, UBN1, CREB3L2, FLRT2, LGALS8, SEC13, PICALM, JAK1, MSI2, GOLGB1, BTG3, GABPA, LRRN2, TP53BP2, GOLGA8B, DDX17, PDE10A, AASDHPPT, SEC24D, ZNF827, OAZ2, EIF3M, CXXC5, CD151, PPIP5K2, TMF1, PYGB, ZFP91, CDH11, MYH11, RNF4, SLIT3, CDK14, MBNL1, VAMP3, DCUN1D1, FCGRT, RBCK1, HEY2, BICD2, PPRC1, GATAD2B, TNFRSF21, ZNF608, CHMP2B, AAK1, ST6GALNAC3, COL6A3, RNF41, MGARP, TNNI1, GNAI1, BCHE, SMAD3, LGALS3BP, TBC1D16, NUP42, LIMD2, ZFHX3, XBP1, SUN1, SH3GL3, VPS39, CLK1, TNNC1, ZBTB8A, TSPAN3, NHERF1, RAB22A, QPRT, RHOG, PXDN, RNF103, BET1L, TPD52L2, MAX, TANC1, DNAJB6, TEX2, VASH1, C1orf122, NCAM1, COL9A3, ATP6V1C1, TMSB4X, KANK2, TNS1, CDC42EP1, CRELD1, AKAP11, ARHGEF17, GOPC, KDELR3, RBMS1, ACADVL, TMX3, HINT3, EXOC7, NEK6, CHD2, SLIT2, AEBP1, RTL6, CCN2, SETD2, ZMYND11, VPS53, C11orf68, SLC2A4RG, COL1A2, PDCD4, UGGT2, RALGDS, RCOR1, FYRD1, OLFML3, HTRA1, ATXN7L3, PFKFB3, CHD3, FOXP4, TMEM176B, SCP2, CCDC3, PATL1, SPAG9, PTPN21, CXADR, PDK2, PLS3, ADAM19, MINDY2, EFNB2, ADAMTS5, CDK6, FKBP14, ADI1, TRO, ARID5B, COG6, DZIP1, PDPN, ANK3, RRP9, COL6A2, PPP3CA, LOXL1, ULK2, ALAD, ABCA1, RNF14, CTTN, BTG1, MYH6, DTX3, RYK, ITGAV, MRC2, VASN, JUP, TNNT2, VCAN, ATP10D, DCHS1, TUBGCP2, IFNAR1, TBC1D20, TSC22D4, LOX, CHST3, DMD, MOAP1, CHPF, SOS1, CAMK2D, LAPTM4B, PAPSS2, C3orf70, CDV3, PLOD3, RCBTB1, HDAC5, ARPC2, HNMT, DVL3, PROS1, SIPA1L2, NEK7, CBX6, UBE2B, SSBP3, UBR3, CHMP1A, P4HA1, RAP2C, CLDND1, MAF, UFM1, KIF13A, GNG12, KIDINS220, RBM26, ARMCX1, PRDM6, STAT6, TWF1, KANK1, DNAJB14, COL4A2, LTBP1, LTBP3, EPM2AIP1, DPP8, GABRB2, FRMD4B, OLFML2A, LARP4B, COMT, SPOPL, B4GALNT4, ITCH, MXRA7

Column: elife-76781-supp3.xlsx-seg3_seg1-DE_gene_list_myocardial_segment_3_common_progenitor_segment_1
Genes (998): XIRP1, GUCY1A2, HERPUD1, FN1, COL6A1, MTX2, FLT1, VPS37A, TANC1, LIMS2, ZNF608, IDI1, DNAJC6, MPC1, PRKAA2, GSTO1, MAN2A1, ACOT13, GATM, KIF13A, SQLE, MOXD1, S100A10, DYNLT1, SSH2, MAP1LC3A, FAM177A1, DMD, DSTN, SLIT3, MFGE8, SNX14, NRBP2, ATP2A2, TECRL, DUSP6, SPTBN1, CCDC50, PDLIM3, SLC20A2, MGAT4B, SNX9, NDUFA8, CYB5A, KLF13, SMARCD3, MAGI1, ZBED11, VAMP2, STK38L, DNAJB14, CRIP2, RAI14, PRSS35, TMEM47, SMYD2, MXRA7, PPP1R18, ATP13A3, CAPZA2, DAZAP2, BDP1, FSCN1, KCTD20, ETV1, ZFP36L1, CNN1, REEP1, PLEKHA1, SVIL, CALD1, RPS6KA3, ASAP2, RBM24, UACA, MAN1A2, KLHL21, NOAZFP, CAPN2, MALT1, SDC2, RILPL1, RAB7A, ACAP2, TIMP3, MYADM, ZFX, SLAIN2, PJA2, ACTA1, OXR1, TXNDC15, EPN2, BCAR1, FBLN2, ZCCHC24, ADI1, THBS1, GPC3, RIN2, ATP2B4, ABI1, SIN3B, S100A6, GM2A, MICAL2, BIRC6, GALC, ACTC1, CES2, TMEM41B, HIGD1A, XIAP, AFF1, ATF4, NREP, HES1, TNFRSF12A, TMEM181, LHFPL6, MYO18B, INPP5A, COL4A1, SYNE1, UBE2H, MYL12A, MIMS2, DCAF6, NOVA1, TWF1, ARL6IP5, ZYG11B, GNG5, MTRF1L, DGKD, MAPK9, AK1, STK39, SMYD1, EDNRA, ACSS2, COTL1, IVNS1ABP, DVL3, LIMS1, ARL8A, POPDC1, AEBP1, MYL6, PTPRD, SCARB2, EVI5, RCSD1, VWA8, ACTA2, CMTM3, ERC1, EPS15, SLC39A14, POPDC2, TRIM24, MYOCD, ANTXR2, HEBP1, PLS3, C1orf198, ITGA1, PPIB, HCN4, ARFGAP3, SLK, UBE2G2, ZNF644, STRN, ATP5MC1, KGD4, COL2A1, CCSER2, MAX, SNAP25, FNBP1, CCN1, TNFRSF19, AKAP12, PURB, PRSS23, OSBPL9, GBA2, GALNT2, SEC23A, RAB12, STARD3NL, SYTL5, IDH2, MARK1, KIDINS220, ATP6V0B, TMEM87A, SELENOK, HSPB8, AASS, MYOM1, RNASET2, RCAN1, DDX47, SECISBP2L, MAFG, DMPK, PPP1R15A, AXL, RPS6KA2, MRAS, COMT, APPBP2, LSAMP, UNC45B, KIF1C, HDAC5, PLEKHO1, RHEB, ATP1B2, ARHGAP42, TEX2, FURIN, ATP1B1, ATP2C1, DST, HMGCS1, MOB1B, FNIP2, LMO7, JADE1, NFIB, MAPK1, SEMA5A, CNOT11, AK3, MYO1B, HAND2, HTRA1, PLXNA1, DKK1, LMNA, CREB5, DNAJB5, MPPED2, LCOR, SRSF8, B3GNT2, UGP2, FLRT2, ELL2, STXBP1, TRABD2B, AKAP13, DIXDC1, CSRP1, SELENOI, THSD7A, TSC22D2, FERMT1, DOK4, BMPR2, COL4A2, RAP1GDS1, PKP2, CAMK2D, POGK, MYL12B, CCDC80, IDE, RAB3IP, FYTTD1, LPP, CDC14B, EHD1, DEGS1, GADD45A, TMBIM1, BLCAP, SCP2, MAP9, CDK6, CRYAB, CEP170, HS2ST1, ENC1, MINDY2, RNF8, EDEM3, BZW2, CLN8, GAPVD1, SCOC, ENO3, PPM1K, TPM4, HOMER1, SPEG, LDLR, LRRFIP2, PTPRM, SSR3, PRICKLE1, GOLGA2, IBTK, CLINT1, PALLD, KLF6, EFNA5, PRKACB, TNRC18, SGCB, RFTN1, XPO4, HIVEP1, SLC25A4, PHC1, PPP1R12A, ITPRID2, SLC38A1, SCYL2, IRF2BP2, IRF2BPL, ASCC3, NDUFB3, TMCC1, RNF115, RAB2A, ATP1A1, PURA, INF2, EPB41L3, NRP1, LTN1, HK1, TGFB2, NCS1, RC3H1, PKD1, PRKAR2B, PDLIM5, DYNLT3, FRAS1, NAA20, PAM, DTNA, CD46, NIPSNAP2, PDHA1, CDKN1A, BAG1, GSTM4, OBI1, SUCLA2, CDH2, RCAN2, HACD1, PTGFRN, BAD, MMP15, CRTC3, ANK2, RBMS3, C5orf24, ARHGEF12, PTEN, FZD6, IER2, RASL11B, KANK1, EEF1A2, FHL1, PLCB1, TNNT2, DENND5A, VPS13C, VLDLR, RGS3, LGI2, ESYT2, SORBS1, ARHGAP23, HMBOX1, TSPAN2, SELENOT, TNNC1, DUSP14, MICAL3, FERMT2, ARMCX3, JPH2, UFM1, ADAM9, RTN4, ANKRD52, SAMD4A, TRIM44, PYGB, F2R, PNPLA8, ARHGAP32, PNKD, WSB1, EIF2AK2, BTG1, PIP4P2, TMSB4X, MACF1, ITGAV, NEBL, MAP1B, PHLDB2, TMEM127, PALM2AKAP2, AAK1, SYNM, RRP15, ADGRG6, MYL7, STAM2, GABRB2, PTPN11, FABP3, SLC25A32, ARFGEF2, KIFAP3, NAA25, RAB8B, HSD17B12, CRIM1, SPON1, ZMAT3, PTPRK, GOLGA3, RRAS, MATN2, CKB, JUND, TAGLN2, LATS2, VWDE, MAP2K1, IAH1, MAP4, LDB3, HMCES, SPAG9, JAK1, HABP4, TCEAL8, SPOP, INSR, SPTSSA, CEMIP2, ATP5MK, BTG3, EEA1, ABCA1, TMEM71, SMAD9, SH3GL3, VAMP3, TP53INP2, SCAF11, PLN, SLC25A12, DAP, PLCL2, BEX1, CASP3, ASH1L, DYRK4, CREB3L2, FLNB, HSPB1, PRKAR1A, KDM6A, TMX4, NNT, MLF1, RRAGD, GAB1, PDLIM1, ADAMTS9, SAR1B, AKT1, CLCN6, FGD6, INSIG1, REEP3, SRF, AKAP11, ARHGAP21, VPS13A, RBPMS, CASZ1, RIPOR1, CGNL1, MSMO1, IFNAR1, SREBF2, SLC1A3, RHOC, SAMD4B, NDRG2, DLAT, BACH1, PIP5K1C, ZNF827, WASF3, SLIT2, VASP, PROS1, WIPF3, ARID5B, FUBP3, TTN, TSPAN5, SMAD2, CFLAR, CMYA5, RAP2C, HERC1, KCTD10, ZHX1, ACTN1, DNAJB9, PLOD2, ZFYVE16, RABGAP1, VTN, LIMCH1, OSBPL8, DIP2B, TNFRSF21, CFL2, NID1, TOM1L2, NRP2, COX7B, SACS, ZYX, MAP3K20, DES, LRP12, PAWR, COL4A6, SDHD, XBP1, UXS1, SPRY4, CLIC4, MLLT11, SYNPO2L, ELAPOR2, VDAC1, COL18A1, ATP5MC3, ADPRHL1, ARL1, WWTR1, HADHB, CELF2, MYL3, TRH, ATP2B1, FAM162A, WDR1, CHSY1, RAB21, TNNI1, VASH1, WEE1, WWC2, ACSL4, PHF20L1, GOLM2, MDM2, GOT1, BTBD1, GYPC, ZMYND11, PHC3, ANKRD1, HERC2, LBH, RHOQ, PRAF2, MACIR, PHLDA1, SLC9D1, CXADR, CHCHD10, SIRPA, SH3BGRL, NECTIN3, RNF103, TSEN34, DACT3, DDAH1, LAPTM4B, TGFB1I1, MBNL2, SLC16A12, DICER1, WSB2, SELENOS, MYH6, CSRP3, SUN1, UBE2W, SMPX, CBX6, DIPK2A, ACTN4, MYOF, OBSL1, GUK1, FNDC3A, PEA15, TBX5, LGMN, TES, SH3GLB1, ARMCX1, DENND5B, FBLIM1, OLFML3, GBE1, SLC39A10, RBMS1, ITGB1, IGF2R, DPP7, MTFR1L, SAMTOR, MYBPC3, FBXW11, CD59, AP1S2, MYO5A, SPINT2, TMED7, ACTN2, ISL1, GLRX, FZD7, QKI, ZNF275, LTBP1, AFF4, RABGGTB, ILK, OCLN, ACBD3, ASAH1, SLC31A1, KIF5B, MDFIC, ANKRD50, SORT1, NPTN, MYH11, KRT10, JAG1, TPM1, SIRT2, ABLIM1, ZFHX3, NAPG, CD164, GNG12, IGFBP7, MTHFD1L, MYH9, SOD3, PACS1, TRAF5, FAM120A, LRRN4, RIT1, WWC3, ASAP1, COLGALT2, PRDX1, CDC42EP3, TRDN, SEC24D, GPI, CD47, SHOC2, SEMA3A, KCNMB4, EFNB2, CORO6, BMP2, COX17, RBM20, RSU1, HIPK2, HSDL2, CDH11, DPH3, USP53, UBE3C, NEK7, FRMD4B, PDK1, ALDH3A2, FILIP1, NES, TRAK2, BAMBI, TERF2IP, DGKI, IDH3A, COL4A5, CCN2, EHD3, CMPK1, RAP2A, FBXL5, GLS, ERBB4, CCDC141, LAMB1, MITF, VCAN, CLTB, LMTK2, PPARGC1A, SEMA3C, SLC47A1, PRNP, AKT3, DUSP3, TSPAN13, EFR3A, PPP1R14A, VCL, SKIL, PSD3, FYN, EZR, RHBDF1, DKK3, SLC25A23, DCBLD2, PCDH7, RICTOR, MYO1D, ACSL3, RABGAP1L, BAALC, RIOK3, TNS1, MYO9B, FNDC3B, CAP2, CAVIN1, SETD7, RTL8C, ARF4, KIAA1671, SIKE1, RYR2, NPPB, MMD, MAP4K5, NDFIP2, MASP1, LMOD1, TIMM17A, UBR3, C6orf62, PAK2, KLHDC8B, UBE2B, MRS2, ALDOA, LRRC8A, RNF19A, FAT1, NFE2L2, PDPK1, ROR1, SPATS2L, CDKN1C, RASL10B, UGGT2, SEPTIN8, MYSM1, JMJD1C, RGS4, LRCH2, ARHGAP1, PLEKHA5, LPIN1, HEG1, HERC4, ATP11B, EMC10, SORBS2, TXNDC17, ROCK2, AUTS2, USP28, TRIB1, ADAMTS1, STT3B, PGM1, OSTM1, ASPH, TLN2, ZC2HC1A, STAT3, EFEMP2, PICALM, EXTL3, TBX18, RBM38, TMEM263, ZDBF2, EXT1, CAV2, PCGF5, SBDS, SLC8A1, LRP10, BOK, DCHS1, SSH1, FZD1, NCCRP1, GYG1, ATAD1, NDUFA1, CALU, RNF14, CREB3L1, PPP1R21, OPTN, TJP1, TACC2, PFKP, TRIM55, DNAJC13, PDLIM7, ANXA1, CUX1, TLNRD1, NIPSNAP3A, PELO, BAG3, KIF26B, BMP1, MYO1C, TMED5, ITFG1, RALGAPA1, SMARCA1, ZDHHC2, ATP6V0A1, APP, MAPKAPK2, CYCS, FBN2, TEAD3, NFAT5, PPP3CA, KIAA0232, CD151, PRKAG2, COL3A1, GPC4, ITGB5, MEF2C, MRPL34, MDH1, TRIO, TULP4, NUAK1, WIPI1, RAP1A, UBE2J1, LRIF1, MYL9, GPX7, ADAM19, GATA4, TIPARP, NDUFAF4, MARVELD1, ATP5PF, SIPA1L2, PPP1R12B, FHOD3, NFIC, CISD1, ZNF83, NDUFS1, PIAS2, NSDHL, PLOD3, HSPB7, CYP51A1, MYLK3, GOLGA8B, CACNB2, TLE5, EMP3, PPIC, CTHRC1, SSPN, TAGLN, CDC42EP1, PTTG1IP, BICD2, MGST3, RNH1, CORO1C, B2M, UNC5B, RAB31, VEGFB, MRPL15, XPR1, CPNE3, MARK4, NAB1, CCND1, EMILIN2, MSRB3, GPR37, ADCY6, EPS8, RGS5, PDE10A, RND3, FLNC, GMPR, ANKRD10, GYS1, B4GALT1, TMX3, PTPN21, ANXA3, MGAT5, SYNJ2, HECTD2, PTP4A3, IGF1R, CST3, DSC3, ARHGAP5, SNTA1, TAB2, MEF2A, ORAI2, ALPK3, KIF1B, RAB22A, FBH1, FAM114A1, PKIA, ZNF91, APC, ATXN1, NEXN, PARVA, ANKRD12, LOC728392, DYRK2, OTUD4, STX12, MYOZ2, DNAJC15, USP46, SDC3, ACTR3, TNKS2, CBL, ANTXR1, PPP2R3A, RBFOX2, CPEB4, ZNF704, CDK2AP2, TENM3, ZNF320, MYL4, PKN2, POPDC3, CHPF, COL1A2, CMTM4, WASHC4

Column: elife-76781-supp6.xlsx-Primers-Unnamed_0
Caption: Primer pairs were designed to span an exon-exon junction or at least one intron (**Supplementary file 6**)  Sequences of primers used in the manuscript.Related to Figure 1, Figure 2, Figure 5, Figure 6
Genes (27): ADM, TNNT2, TBX5, NKX2-5, CACNA1G, RPLP0, CACNA1D, ACTN2, FLRT3, WT1, CPNE5, HOPX, GUSB, SHOX2, HCN4, MYH7, HCN1, ISL1, NPPA, MYL2, TBX3, SCN5A, TBX18, KCNJ3, NTM, VSNL1, KCNIP2
